Paper: PMC11951761
Gene lists read by software from the paper's tables and supplementary files (Rummagene). Names were converted to human gene symbols, whatever the organism studied; row order is not kept.

Column: 40001_2025_2471_MOESM4_ESM.docx-0-KEGG_pathway; 40001_2025_2471_MOESM4_ESM.docx-0-Hub_genes
Genes (8): TNFSF9, CXCL10, CXCL9, CXCL8, IFNG, CXCL3, CXCL1, CCL4

Column: 40001_2025_2471_MOESM4_ESM.docx-0-GESA_pathway
Genes (36): FASLG, GDF15, CXCL1, IL1B, CXCL10, CXCL11, CXCL16, CXCL13, CXCL8, CCL4, CCL7, TNFSF9, ACKR4, TNFRSF11A, OSM, TNFRSF10A, CXCL3, CXCL9, TNFSF10, IL17RB, TNFSF13B, CXCL2, IL1A, IL15, CCL5, TNFSF4, IL32, CCL8, CCL18, IL18, FAS, CCL20, TNFRSF10B, EDAR, IL7, IFNG

Column: 40001_2025_2471_MOESM4_ESM.docx-0-GO_pathway
Genes (10): IFNG, CCL4, SPP1, TNFSF9, LEFTY1, CXCL1, CXCL10, CXCL9, CXCL3, CXCL8
